Paper: PMC4935974 (part 2 of 2)
Source: Rummagene, which extracts columns of genes from supplementary tables. Genes are given as human symbols even where the study used another organism, and not in the table's order.

Column: ncomms12143-s7.xls-FUS_TAF15-gene_name
Caption: Supplementary Data 6Significantly differentially expressed genes upon TDP-43, FUS, TAF15, or FUS+TAF15 knockdown in human iPSC-derived motor neurons
Genes (516): NFKBIZ, PLIN3, SMARCA1, SLC39A1, PARP9, SLC1A3, GPR50, ADGRG6, CAV1, HSPB8, PRR5L, EIF4EBP2, PDLIM3, GULP1, GAS7, CCNB1, TGFBR1, CADM1, SUCLG2, F2RL1, FLNA, NTN1, RHPN2, PYGL, RFTN1, TPM1, CD109, LAYN, TEAD2, MYO1E, KCNQ3, MORF4L1, RNF182, FSTL1, WSB2, PPP1R14C, ASPM, DIRAS3, GFPT1, PLP1, FBN2, NADK2, TTYH1, NKAIN4, PLS3, MARCKS, TPM2, H2BC5, CCND1, ADAMTS15, ADGRV1, H3C15, WWTR1, IGFBP3, PRSS23, RHOQ, LRIG3, PDLIM5, ELL2, MAOB, APOE, GASK1B, CHRNA6, RASGRF2, TOP2A, RIMS3, DPY19L1, SH3BP4, KDELR3, AKAP13, PDGFC, GNG12, SNX3, ADAM11, DARS1, EGF, FERMT2, ITGA1, INHBA, BICC1, GDF11, NPTN, C3orf70, SLFN12, HLA-B, STK26, PRSS35, POM121, METRN, ADAMTS18, CALU, ARID1A, C12orf75, DIO3, TAP1, BCORL1, YAP1, NNMT, MRC2, NOLC1, PLOD2, VGLL3, PDGFRB, IL13RA1, PI15, BAMBI, LAMA2, SEMA3D, MEST, PSMD14, YBX3, UACA, MAP2K4, COL4A1, MT-ATP8, TNFAIP3, LIN28A, FLNC, LUM, CYP27C1, CHST3, BDH2, ADAMTS12, SDC2, LGR4, NPTX2, KIF20A, LRP2, STK17B, ATXN2L, VAPA, GPC4, BDH1, CCN1, ARHGAP29, HES1, IGF2BP3, TAF15, CRHBP, CDH11, MYL9, PALMD, FHL2, PSD3, HSPG2, BEX3, CYBA, JAG1, SIAH3, FABP7, S100A11, FRMD6, TIMP3, TCIM, PIK3AP1, EPB41L2, PIANP, ITGA5, STAT4, H3-5, SAMD11, GCAT, P3H2, EDN1, ID3, MTURN, S1PR3, VAT1L, HLA-C, MT-ND6, SHH, TNC, NOL4L, CDK2, ILDR2, COL5A2, NEDD9, CHMP5, COL8A1, ENC1, WWC2, FN1, GPM6A, ITGA2, RAB31, FOXJ1, DKK2, PLAT, ASXL2, PPP1R2B, AP2B1, CBLN2, CSRNP1, CD99, TGFB2, ARHGAP18, OGA, PLEKHG1, TLN1, ETS1, ANXA5, GREM1, MSRB3, CKS1B, MAMDC2, ITM2C, SKAP2, NKD1, ACTN1, ACAA2, SVEP1, PDLIM4, NOTCH2, SERPINE1, PAPPA, HMCN1, LIMA1, ANKRD1, NPPB, LTBP1, TRIM22, CYTL1, FEZ2, SLC25A3, CCND2, SAMD4A, CLDN1, TPX2, CCDC80, BCL6, MARVELD1, NR6A1, GCH1, CDK14, HTR7, HECA, GLIS3, ACTA2, KRT8, FGFRL1, ZDHHC7, GNB4, ADAMTS16, ROBO3, NDUFA1, GLIPR2, NOTCH3, AXL, NFATC4, BMP6, FIBIN, SULF2, PTHLH, CCL2, TNFRSF19, PER2, COL2A1, VPS53, TOMM34, TUBB6, MYC, PAM, KCNK9, TMEM98, AK4, HBB, TRAM1, GPX8, NEK6, PCDH1, CXCR4, RABL6, IL32, ZNF385D, SHROOM3, ANGPT1, SYNC, KCTD20, JKAMP, FKBP14, TRAPPC6B, GJA1, DAAM2, ANXA11, CNN3, QDPR, GNB1, SLC12A4, COL11A1, HSPA2, NRK, TAGLN, SMOC2, OSGIN2, COL4A2, NEB, DYRK4, RAP2A, LMCD1, HADHB, JAM2, DPPA4, MMP2, ELMOD2, CLEC18A, SLC16A1, ANO4, ADAM9, JCAD, ATP13A3, FAM114A1, SVIL, COL21A1, H3C14, LAMB1, PPP1R2, CALD1, MYL12A, MFAP2, COL4A5, SYNGAP1, LOXL2, FZD6, PMEPA1, SLC39A8, BCHE, TMEM263, CASD1, MMP14, AJUBA, PXDC1, MID1, CEMIP, WLS, COL5A1, MYOF, EPHB4, RFX4, NES, IGFBP4, IL11, FST, REEP3, PWWP3B, DACT2, TGFBI, C1QTNF3, KDM6B, MYT1, SYNJ2, EPHB6, SDCBP, FKBP10, ZNF28, COX7C, CEP19, SNCA, TFPI2, IKZF4, BET1, MYRF, MAP3K20, ID1, RSPO2, CAVIN1, CALB1, EPHA2, LOX, NDRG1, ZFHX2, CASP3, PROM1, ANXA1, SOCS3, RRAGC, SPARC, MDFI, CNN1, TCEAL7, SYT7, TP53I13, THBS1, PMAIP1, KRT18, COL22A1, OLFML2B, H3-3B, KRT7, PHLDB2, VWC2L, EMILIN2, SULF1, SYT17, TEAD3, MAF, JUNB, AMIGO2, FOXA1, VAMP2, ACTG2, TSPAN6, DCDC2, ACTC1, CXCL12, DIAPH3, LYPD1, BTN2A2, CRB2, DYNLT3, DSG2, TNS3, AHNAK, OGT, C8orf34, ENPP1, BSN, H3C8, AKAP5, SPRY4, FAS, HAS2, PLPP4, DMRTA1, MGAT4B, FAM89A, MAN1C1, MICA, ADAMTS6, RCAN1, CDH6, UTRN, POPDC1, TMEM123, RGS5, GLIPR1, SMO, ITGAV, PLCE1, CTHRC1, CNKSR3, LRATD2, DSEL, NACC2, HSPB1, DSC2, LDLRAD4, SNAP23, LIF, HEPH, PDPN, IFFO2, LTBP2, FUS, LIMS1, GAS2L3, ELF1, REEP1, TP53INP1, FSTL3, TNFRSF12A, S100B, MICAL2, CDKN2B, RAB15, ALPK2, CXCL5, TH, POSTN, SLC4A4, DTX3L, COL7A1, UHRF1, KCNE4, TMEM200A, GPRC5C, SHISA2, KDR, LOXL1, GSN, BHLHE40, FAABTP, BMP1, SERPINH1, LPAR6, EVA1A, NARF, TARS1, COL12A1, PAMR1, LAMB2, LAPTM4A, ANO2, FBN1, NAP1L3, H1-5, CPQ, RAB9B, SPP1, ID2, PARP14, PLD1, ATP2B2, RAB32, LYPLA1, ARPC3, H3C2, COLEC12, DDX60L, COL6A2, CCN2, FILIP1L, WNT5A, SMAD3, SEMA4D, RRM2, MAGT1

Column: ncomms12143-s8.xls-R521G_FUS-gene_name
Caption: Supplementary Data 7Significantly differentially expressed genes in human patient FUS R521G iPSC-derived motor neurons vs. wild-type sibling control
Genes (1692): POLR1E, E2F7, STK17B, STAT4, MAGT1, UNC5B, SNRNP70, DRC1, MTCH2, GPRIN3, NXPH1, RRP12, CECR2, ERCC6L, TRANK1, MOV10, ABTB1, ESPL1, KIF20A, SLC25A15, ATP10D, GATA6, PCED1A, SYAP1, FLRT1, IFT140, PGBD2, PLCH2, POLE4, NCR3LG1, EBPL, HOPX, PTHLH, KITLG, RAD18, NCOA3, VWC2, RAP1GAP2, SOX13, PDIA6, ADGRB1, PTPN2, SH3KBP1, TNK2, EEF1E1, SLC7A2, UBE2F, H4C8, MECOM, TTK, HIF3A, DMKN, KCNAB1, EPB41L3, TMEM123, DUSP23, ZNF880, FANCD2, B2M, C3orf80, HYPK, DRGX, GALNT16, DPH3, PRRG3, GNG8, PRR13, IGFL4, RHOU, SEH1L, VMP1, PRDX4, ABCG8, SMTN, PCDH9, ZNF862, DNAH9, NSUN7, RTN4RL2, SPMIP8, CALU, WDR46, NXPE3, TMEM196, LIF, PTPRR, EIF2AK3, CFTR, FOXO6, IPO11, TMEM91, FAHD1, CCDC68, CEP95, FAS, CTHRC1, HS6ST2, OSBPL7, BDH2, VPS9D1, CHRNA2, MFSD12, UTY, PRMT6, CCND3, TEKT2, ZNF367, SLIT2, EDIL3, HDDC2, ACVR1C, CSF1, ZNF77, PHACTR1, DDX17, DTD2, MYO1E, MASP1, KCNK2, PPIB, ENC1, TNFAIP3, STS, LSAMP, FAM81A, GRIN2A, SCN5A, DACT2, DERA, ZNF385C, CDK6, FAM133A, GUCY1A1, CROCC, PRMT8, MX1, C11orf24, ZMAT3, HPDL, DCC, CCDC180, SST, ARHGDIA, GSPT1, FOXA1, STK3, UNC119, PTN, ENOX2, EPDR1, PNISR, NCAPH, BRCA1, AHNAK2, CCDC163, BRCA2, GOLGA7B, CDCA8, NAALAD2, ARHGEF10L, GTPBP2, BCAN, DUSP16, CD99, VXN, GRM4, BRINP2, GDF10, CDKN1C, CDH3, ARHGAP22, PALD1, CCNE2, ZNF736, CHRDL1, KCNA3, ACTR3C, TEAD4, CA5B, GRIK3, TEKTIP1, CDCA7, NYNRIN, BIK, TIA1, SURF4, ZNF423, LTBP2, WDR77, TUBGCP4, NXPH3, PSMB8, LY6G6C, PFN1, ASCL1, LYPLA1, TIMP1, PRPSAP1, TP53, DRC4, RRP15, TSPOAP1, LHFPL3, NTNG2, CCDC154, TH, CCSAP, INTU, GSTP1, KASH5, ESCO2, STK26, FBN3, SLC27A3, LIG1, MAN2C1, TMEM14B, PCOLCE2, AZU1, TCHH, RPS27L, LYRM7, ZBTB17, CTCFL, NAP1L3, RWDD4, EXD3, SPSB3, HMMR, SLC30A1, RUVBL1, PPP1R14A, DDAH1, SUN1, MYT1L, SLC6A1, MDGA1, SLC35F4, RELB, PSMD12, FAR2, GCSH, ARHGAP42, C22orf42, ADAMTSL1, EBNA1BP2, WSCD2, STK39, SHROOM2, EIF4EBP1, SLC25A13, IRX1, RNLS, CPEB2, DCBLD1, RUMY3, CLDN1, KPNB1, RAPGEF3, GPX8, PPP1R3F, JUN, GCKR, VARS2, CACNA1A, KCNB2, TLCD4, PRRG1, CYP27C1, VWA5B2, LIFR, THNSL1, CNTN1, FGF13, MZF1, CRHBP, NOXA1, CREB3L4, MRPL12, TRIOBP, KLHL13, RPF2, SOWAHA, PLD2, DDX11, IFI16, PI15, CUL7, ZNF467, CATSPERG, RABEPK, TMED2, WFDC2, YPEL3, RPS4Y2, PARP14, CXorf38, GTSE1, ISG15, SEMA4A, SYN2, SEMA5B, TCF4, CDH10, PEPD, CPNE1, MBNL3, CYYR1, RAB31, CNST, MMGT1, TENM2, SCNN1D, PDZRN4, PLXDC1, AKAP8L, ZNF692, CYB5B, SLX9, PLS3, SHC2, BHLHE40, TTC14, ADAMTS10, KCNF1, MRPL41, TRPM3, COL9A2, SOCS1, SLC25A34, ZNF506, PLEKHB1, NABP2, PATJ, DUSP1, BIRC5, KIF2C, MEGF6, FABP6, SYBU, CCNA2, PRKD1, PARPBP, HEY1, POLE3, EFNB2, PPP1R17, RAI14, RFC3, BAZ1A, MOSPD1, NELL1, SH3BP2, MAP3K20, FERMT1, FUNDC1, KCNN2, MRPL3, FOS, PRCD, SPTBN4, EI24, CCDC74B, TPRG1, FKBP5, STARD13, DGAT2, FCGRT, SHANK1, TMEM192, NCAPG, PCNA, HELZ2, CALCOCO1, MEIS1, CPXM1, ARVCF, TMEM64, MAP4K2, KCNE4, SRFBP1, NABP1, TDRD6, CHTF18, ANKRD36B, PLEKHH2, KANSL1L, RSL1D1, SEC61A2, EHBP1L1, PDLIM1, FAHD2B, SEC31B, BAX, ZNF302, IGSF8, HEXIM1, MAD2L1, C1orf162, CCDC40, CHN2, MC4R, SSH3, CREB5, NFATC4, NRG4, PHGDH, TYMS, CHST8, ZFP37, GOLGA7, FAM9A, EPHA10, CCDC183, HAUS5, RTTN, TICRR, NIFK, PRRT4, ANKDD1A, OSMR, DEPDC1, IL13RA1, RAB9A, NT5DC3, MCM3, LRCH2, ABCA1, CEP128, TMSB4X, HLA-C, C6orf118, CCKBR, GTF3C6, BEST1, HSP90B1, WWTR1, PSME3, A2M, ACSL4, CNTRL, TMEM232, SRSF5, SOX2, DHRS1, TENM4, ATP8B3, GPC5, BMPR1B, DNALI1, AGAP2, ZNF765, LAS1L, HLA-A, KIFC2, KNL1, DPY19L2, PLEKHH1, SLC38A3, ARHGAP33, APIP, DYRK2, PRADC1, HCCS, RPS2, SYT2, CDH8, DYNLT5, DRD2, ATP1B2, SLC7A5, GLRX3, GCNT4, EIF2S3, CPSF1, LMO2, IFI6, CHAC2, SCX, ARHGEF28, SLC25A5, COMMD3, ARHGAP11B, SOX4, LYAR, PSD2, KLHL8, SIPA1L1, LAMA5, TSLIG3A, CDCA2, GAREM1, KIF14, EIF5B, SLC39A14, KCNT1, PTPRD, ALDH1B1, HHIP, PRKCB, SLC2A4RG, CLCN5, ISYNA1, SHCBP1, RRS1, FAM229A, NWD2, ELAC2, KIF13B, PCDHA5, DIO3, SLC39A11, GIGYF1, H1-2, CPAMD8, NTMT1, MAL2, DMD, DDI2, POLR3G, NEK11, FAM193B, WDR44, ANO8, CHAF1A, TIMM50, C2CD5, IQGAP2, MICALL2, EIF1AY, DHFR, GRHL1, CAMK1G, ARHGEF4, TXNIP, LIMA1, CDH2, MAPKBP1, ANKRD34A, CACNG8, PLPP3, ARRDC3, AHCY, TRIAP1, PABPC5, C20orf203, DOCK8, SAMD9, FSTL4, ID1, HSPE1, PROCA1, SMOC2, HCN3, RAB26, ITPRIP, DOT1L, DDX60, ATP6V1G2, MSL3, PUM3, PTPRE, TMED5, RCN1, ZWINT, CAPZB, GLRA3, DIAPH2, NPHP3, CITED1, GJC1, NFIB, PARM1, LYN, CERS1, ASIC2, NRBP2, KIF11, ITGB8, DRP2, PINX1, TOMM34, LHX1, YARS1, EIF2S3B, GTF2H2, PAXBP1, UTP20, NLN, LAMB2, KNDC1, PCDH19, PRKCA, GPATCH4, CCDC9B, MICAL2, NHP2, RBM5, MLLT6, COX5A, MORF4L2, HMGN1, TGFB2, LZTS1, RPS4Y1, SLC9A6, CSPG4, TPM3, COLQ, TP63, MAFB, RFX4, ELMOD1, ZNF438, IFIT1, ABCC4, ANGPTL2, PDCD11, TNFRSF9, SRRM2, VAV3, ZEB2, CCDC14, TIAM1, NAIP, TMEM175, UNC80, CEP55, CELSR3, CIP2A, RSU1, ASIC3, ADAMTS13, CKAP2L, RBBP7, KCNJ2, UBALD2, RPS19BP1, RAPGEF4, CALB2, SCFD2, LYPD3, VAT1, GABRA1, ETV5, DELE1, TXNRD1, AP1G2, PAGR1, CLIC1, CKS1B, ANKS1B, OAS3, CPNE4, PIGM, POLR2F, ALDOC, PPFIA4, TRPS1, HMCN2, YWHAZ, SEMA6A, TTC32, ROBO1, RGS9, LAGE3, PON2, B3GNT4, ITGB1BP1, SERAC1, MIDEAS, CCNB2, ARHGEF25, KAZN, MPC1, ASGR1, AGER, RFX6, SHD, FAM43A, OPRK1, EIF4E1B, PTPN5, PLK2, C2orf72, MMEL1, PHOX2A, MYDGF, SGSM3, LSR, PLD6, PTCHD1, TOP2A, RARRES2, CDK1, GAA, RCCD1, MBLAC2, SLC39A4, RHOBTB3, PNO1, CCL3L3, POU3F1, POLQ, LHFPL6, PTGES3, DBNDD1, PAICS, ATP11C, PRDX1, FXN, SPTSSB, MED13L, SGTB, ZNF239, ZNF804A, LZTS3, ELL2, CD46, RTL8B, SLC12A7, RNF112, MKX, PTPRN2, PRKACB, NPTX2, CNKSR2, CDCA5, PDLIM5, WDR86, GATA2, AIFM1, POP1, DTX3L, DENND2B, CYSTM1, FCHSD1, KIFC1, RNF122, NAMPT, MAK16, ZFR2, ENPP1, UROS, RTKN2, DPPA4, HPRT1, SEMA3C, RTL8C, PRKX, SOCS3, NALCN, PLTP, DTL, DIDO1, TNRC6C, GOLM1, NDRG2, ACADS, NDC80, CACNA1I, ADAMTSL3, NAA50, DDX21, TCTA, BHLHE22, FGF2, GSTO1, APOO, ADK, RBM3, MSN, ZNF14, PPAT, DQX1, PAK3, ZFP36L2, LYPD1, E2F2, PCDHGC4, CYP26B1, PIK3AP1, PSRC1, RP2, ZFP2, KHDRBS3, TNR, PDZD7, MINK1, GPR22, MAMDC4, CKS2, ETV4, LRP2, SRPRB, EPHA2, FRAT1, HSPH1, RBBP6, EDNRB, OIP5, SPA17, CCDC61, SLC38A1, SIRAL2, JUNB, YPEL1, PPP2R3B, NAPRT, OGT, MYC, KCNC2, GPM6B, CILP2, ARHGAP11A, HS3ST4, HRK, ZMPSTE24, OTUD3, STAC, SRP19, PLAAT3, GAS7, ETV6, IRF5, BCL11A, PMP22, SLFN5, ACP6, LIAT1, ECHDC3, CABP7, HMGN3, LUC7L3, SLCO1A2, GOLIM4, TESMIN, C1QBP, SLC13A3, TBC1D28, MRPL15, PLP1, C12orf60, BACH1, C2orf80, CISD2, TNFRSF10D, AIMP2, CCDC74A, LPIN3, SSR3, UBQLN2, SKA3, SPTSSA, JAM2, KAT2B, VGF, TFAP2E, TRPV2, SBNO2, SLC5A2, FOXO4, SLC7A11, FAM111B, SHPK, SUSD5, ZC3HAV1, MTERF4, PITPNM3, GPR137C, KLF11, GLP1R, XPO5, KCNK9, NDUFAF2, KIF4A, ARMC2, CACNA1G, KANK1, SDSL, CCT5, MYO15B, SYCP2L, HOXC6, DGKG, C4A, RNF182, LGI3, TNXB, AURKAIP1, CBX8, FGF17, ACYP2, FAM184B, NEFH, GABRA5, CENPP, PGAM5, ADAMTS19, PPP1R14B, FNDC9, ECE2, GLT8D2, CYP3A5, ARMC12, PRRT1, SYTL5, ADAMTS9, MICOS10, TAF13, KLHL11, ANTXR2, BRI3, ADD3, FANCL, SEZ6L, C1R, NINJ1, CMTM7, ICAM5, SYTL2, CHST2, NDRG1, ACOT9, HSPD1, ZNF117, FKBP1A, PCDHGB7, COL16A1, ITGA2B, PLCXD1, ADAMTS14, UBA1, NUF2, TXNL4A, RORA, SLC25A33, YBX2, TNFRSF1A, L3MBTL1, ANKRD9, MMP7, EBF4, SSTR1, TMEM74B, CPAP, RSPH9, GBA1, NEGR1, JAK1, HSD11B2, PIM2, ATP1B3, PLCD1, DLL4, MRPL37, CES4A, HOOK1, FOXP2, TESC, TCIM, PRPS1, LUC7L, GRM2, STARD9, TXN, APOH, NDUFB2, IL13RA2, E2F1, PRELID1, DCST2, SFXN4, SPG21, PTP4A1, IGF2BP1, DIMT1, SYN3, MYL12A, DLGAP1, PPIA, KCNH5, PYCR1, WLS, PUS7, PDZK1, BPNT2, SOX5, SPOCK3, DMPK, MPV17L2, SNX22, SNRPB, PIMREG, PIGW, MCM10, HSF4, BCAT1, GINS1, LOXL3, FILIP1, RRM2, PKP2, MATCAP1, GALNT3, ZFX, CHM, GNRH1, ASAP3, CCDC178, MAP2K3, FAM199X, TMEM97, PNCK, SUCLG2, SLC25A43, EIF5AL1, CAPN12, CENPF, EPHB6, CTC1, NAT9, PABIR2, ALPK3, PARP2, NLGN4Y, UTP4, CDC42EP1, EMID1, BUB1, ALG13, PARP9, NOP16, ADISSP, STK32A, PALM2AKAP2, TXLNG, MFAP2, MANF, C11orf87, GINS4, BOLA2B, CDC20, NID2, ZFAND2B, EPS8L2, LGALS1, RAP2C, PRDM16, GRIA2, SH2D3C, NAXE, SYT17, IDUA, FNDC11, ZNF16, COL13A1, INAFM1, JADE3, LENG8, HFE, COTL1, KARS1, RUMY4, KCNK12, MPZ, TMEM94, PLPP5, OSGEP, TCAP, PPP1R14C, MT2A, PMEPA1, ODAD1, DRAM1, FRZB, HDAC10, ARC, SORCS3, U2AF1L4, HSPA12B, TMEM266, RHOA, PAX8, C1RL, ZNF83, RPS6KA3, CALCRL, CENPH, UBAP1L, DRC8, TMEM145, ALS2CL, PSTK, DUSP5, PCDHGA6, ASPM, SLC1A5, PIP5KL1, LGI2, VWC2L, CDK5RAP3, SLC25A27, APRT, OCRL, CCL3L1, LAP3, CHEK1, MAMLD1, USP14, ZNF184, TAFA5, MAP7D3, FOSL2, NTF3, ALDH18A1, ATG10, JAKMIP3, ADAMTS1, CASP7, DLK1, TEX15, TMTC1, RGS4, GDE1, AEN, WIPF3, OSBPL3, LRRC75A, PDIA2, XPOT, TRIM58, E2F3, RMND1, MTHFD2, TMOD1, MAPKAPK3, TXNDC17, EZR, MYRIP, HELLS, MYLIP, ASCC3, EPHA5, FANCI, ERICH3, TFRC, PGCKA1, DCTPP1, ARGLU1, ZFY, KIF23, EXOSC5, ZNF251, FBLN7, TRIM61, STEEP1, CLUL1, ARNT, ATXN7L2, GNB4, TAGLN2, IFIT3, SLC17A7, BAG1, CYB561, C1QL3, TRAF1, OR2W3, GSR, PCDHGA5, ANO2, MYH9, TRIM17, TTC31, UBE2C, CRABP1, KCNAB2, C5AR1, EPHA6, MMRN2, GLRX5, RRP9, MSANTD1, C3orf70, CDKN1A, TAL1, OBSCN, FGFR1, CDH24, FKBP10, ADAMTS7, DNAH1, TTLL9, SRPX, RGS11, AMMECR1, POLR3K, NUDT11, ZNF503, CENPN, S100A10, PRKG1, SINHCAF, HFM1, NARF, LYRM1, HLA-G, SHISA3, BCAM, SF3B1, ZNF224, IKBIP, TEAD2, MBNL2, THBS2, RHBDL1, ME1, MEF2C, CALCA, ATP6AP2, HMGCLL1, DSCAML1, TTN, FOXM1, SEMA3B, MAPK11, CTSC, SLC25A53, TUBGCP6, KCNJ8, PSMD14, AUH, RASGEF1A, MMP16, RPS4X, GPC6, ARHGAP31, MBTPS2, FRMPD3, SLC6A15, BRICD5, KLHDC9, SEMA5A, DDX3Y, LAMC1, ARSB, WDR90, RASL10A, PLA2G4C, GCAT, PRPF40B, C1GALT1C1, FRMD6, THRB, LRRC39, TPX2, HSPA8, PDPN, HEXD, WBP1, N4BP2L1, IKZF2, VWA5B1, SPP1, CSMD2, NDST3, PDE1C, FLNC, BMP7, ZPR1, NDST4, CENPE, NXT2, TYMP, CDCA7L, TRAPPC1, ABCE1, CFAP91, AMOT, PHEX, TMA16, S1PR3, UTS2, DDX43, NR6A1, ADGRB2, GRTP1, LYSMD4, AP1S2, KDM5D, IGSF9B, SH3BGRL3, FGD3, ALPK2, SHQ1, SLC16A1, SPATA18, RASSF3, NRXN3, BMPR2, GTF2H2C, STAT1, ACVR2B, DPYD, VKORC1L1, POLR3H, MNX1, CTSK, GYG2, ZSWIM8, DDX47, PMM2, PDIA4, ZNF266, RBM33, CCDC22, KSR2, PBK, LAG3, POLR3D, TMEM164, MTHFD1, CNTNAP5, EFR3B, PPP1R1A, HMOX2, CDH11, DESI1, LRRTM3, NGEF, NMNAT3, SDF2L1, DDN, MYBL1, NME1, HTR1E, FUT4, NRGN, CTNNA2, CRYBG2, ZNF879, GNG12, DCHS2, FSTL5, BLM, SLC16A9, SRM, TMSB4Y, PDE10A, FREM2, C17orf107, PNPLA7, URB2, ARAP3, TNFRSF12A, TBC1D2, RAB4A, PLEKHG4B, PCLAF, WDR27, PTGER3, ANKRD30B, SLC6A17, RTL1, DGKA, B4GALT7, CCT3, FKBP1C, VSX1, TC2N, DACH1, TIMM8A, JMJD7-PLA2G4B, PIK3R1, BAIAP3, CMTM6, CARD14, PPP1R1C, MAPK12, TRAPPC2, CSRNP1, BCAP31, VCX3B, ZNF12, KIF12, PHOX2B, GPR12, PDIA3, ZNF844, CDK5RAP2, ACYP1, STAT5A, UTP18, WDR17, GAL, DDIAS, RRP1B, GRIP2, EPHB1, RBPMS, RECK, LRRC1, IL18BP, YAP1, RCL1, GLRA2, PWP2, GNG5B, COA4, TMC5, MOSPD2, CD163, MED14, DNAJC3, SHH, PPL, RASGRF1, ARHGEF16, CACNA1H, SGSM2, PCDH15, ZNF558, PIGZ, DIP2A, TCEAL4, SMC4, NUSAP1, CCNL1, GPR176, ZNF441, GNG5, SAMD11, SGO1, SKA1, ACAP3, RARB, BRI3BP, KCNH3, KCTD19, SMARCA1, AMD1, NLRC5, HEBP2, YBX3, ABCC5, LAPTM5, PROSER3, POU3F2, GALNT12, KYAT1, ABTB3, PTPRS, SCARB1, PLK5, ANLN, C4B, PKDCC, PUDP, CCDC88C, HRAS, ZDHHC22, GRIN2B, MYO7A, ESRRB, PIK3CD, RIMBP2, TOX, HS1BP3, NOLC1, RASSF7, KCNK17, SORBS1, WNT5A, BRIP1, PRUNE2, AGTR1, GDPD5, ANGPT1, TNFRSF25, GYPC, CORO6, CHD5, ADSS1, SLC20A1, ING4, ZNF483, SOX3, KCNJ3, HSD17B10, GEM, GTF3A, STOM, ANKZF1, CCNB1, AURKA, IFT27, ANKRA2, USP9Y, ANXA2, FIGN, FNDC3B, PNP, EFCAB7, DNMT3B, GDF15, RGS10, EXO1, NPM2, KCNIP1, GUCY2D, ANKRD36C, CHRNA4, NHSL1, EIF1AX, CRHR1, FPGT-TNNI3K, MSRA, SLC26A8, DDX3X, PLPPR4, DHRS11, HNRNPU, GYG1, MYBL2, DNAJA4, SH3D19, DIAPH3, YPEL4, PABPN1, LEAP2, PIR, BAIAP2L2, WWC2, CD63, RAMP1, TRIM7, ZNF382, DOCK5, DHX37, POLA1, HLA-E, TAB3, CSTB, SEMA3D, PEX5L, TNS2, TBC1D1, PEG10, GRIA1, MPP7, ANO4, CST3, YJEFN3, NPEPL1, MYO18B, SELENOW, FMNL3, NPY1R, PLEKHG5, SLITRK2, NFAM1, ACTB, IFT20, TRIP13, C20orf96, EIF4A1, SLC35A2, SLC12A5, PACRG, SMS, NAPA, PAPPA2, PLA2G7, MTHFD1L, USP9X, MB21D2, PCDHGA7, NR1D2, KIF15, SPEG, C1QL4, DPH2, RAB9B, LAPTM4B, KANK3, CLDN11, TMEM44, ZSCAN23, IL10RA, CCDC86, ANKRD24, CIMAP1B, LDLRAD4, EIF5A, WDR1, CD109, TUBE1, SOX1, CBX7, PPP1R12B, ARHGAP20, LTBP3, LINGO3, CMSS1, TBX6, TRPM4, SIGMAR1, VSTM2A, TIGAR, ANKRD36, ULBP1, TTF2, NACC2, MELK, WDR3, CHD6, HJURP, MMP17, MYOM1, SAT1, CRTC2, HSPA5, GRPEL1, NEK2, PNPLA4, ASF1B, ITGB3BP, ZDHHC9, C8orf34, ZNF704, CNIH4, EFHC1, ITGA2, MDH2, CTNNA1, HPCAL4, BCL2L11, RSPO1, BUB1B, CTNS, PEAK1, NANS, GRIK4, SPMIP5, PDCL3, HIP1R, CUBN, TROAP, CDC6, ZFP42, TSC22D3, KYAT3, CSMD3, PSMD10, TARBP1, PRSS35, KIF18A, PRODH, H2BC12, CASK, METTL25B, MNMIP1, GATA3, CDK16, PRSS12, VRK1, DCLK3, MST1, USP21, GSAP, PSAT1, LPAR2, REC8, GEMIN6, TRIM22, CHRD, PMAIP1, GFRA2, RANBP1, IZUMO4, SH3GL3, HDAC9, DSCC1, RYR1, TMEM33, NXPH2, ACAT1, MICAL1, KCNK5, XBP1, STARD5
